Paper: PMC11555759
Source: Rummagene, which extracts columns of genes from supplementary tables. Genes are given as human symbols even where the study used another organism, and not in the table's order.

Column: v1.xml-Table_2-Nearest_Gene
Genes (9): TCF7L2 FBXW8 SLC60A1 G6PD TMPRSS6 GRHL2 TENM2 SLC16A5 COL4A1
